Paper: PMC12259257
Source: Rummagene, which extracts columns of genes from supplementary tables. Genes are given as human symbols even where the study used another organism, and not in the table's order.

Column: jci-135-190443-s074.xlsx-Figure_1B-Figure_1_NUDIX-targeted_CRISPR_Cas9_screen_for_modulators_of_thiopurine_cytotoxicity; jci-135-190443-s074.xlsx-Figure_1C-Figure_1_NUDIX-targeted_CRISPR_Cas9_screen_for_modulators_of_thiopurine_cytotoxicity
Genes (22): DCP2, NUDT1, NUDT10, NUDT11, NUDT12, NUDT13, NUDT14, NUDT15, NUDT16, NUDT17, NUDT18, NUDT19, NUDT2, NUDT21, NUDT22, NUDT3, NUDT4, NUDT5, NUDT6, NUDT7, NUDT8, NUDT9
